Gene lists read by software from the paper's tables and supplementary files (Rummagene). Names were converted to human gene symbols, whatever the organism studied; row order is not kept.

Genes (505): ABCA7, ABCD4, ABHD17C, ACSL1, ACSM4, ADAMTS13, ADAMTS18, ADCY7, ADGB, ADGRA2, ADGRE1, ADGRL3, ADORA3, ADRB2, AFAP1, AFG2B, AGER, AK7, AKR1D1, ALDH3A2, ALDH7A1, ALDH8A1, AMOT, ANKDD1B, ANKFY1, ANKHD1-EIF4EBP3, ANKRD18B, ANKRD33, ANKS3, ANXA4, AOX1, AP3S2, ARK2N, ARL5B, ARL6, ATAD1, ATG14, ATMIN, ATP11B, ATP7B, ATP8A2, AZIN2, B4GALNT2, BAZ2B, BCAS3, BLOC1S3, BOC, BOD1, BPIFB1, BRAP, BRF2, BRWD1, BTG2, BTN3A1, C12orf43, C14orf93, C1orf53, C2CD2L, C4orf33, C6orf47, C8orf88, C9orf72, CACNA1H, CACNA2D1, CALCOCO2, CAMKK2, CAMTA2, CASP10, CASP14, CAT, CCDC170, CCL23, CCND2, CCR1, CD109, CD180, CD37, CEMIP2, CEP126, CEP15, CFAP44, CFAP61, CFAP65, CHAC1, CHIC1, CHPF, CIDEA, CLN6, CLNK, CLSTN1, CMTM8, CNTN6, COL23A1, COL6A3, COQ7, COTL1, CPS1, CRIM1, CRTAC1, CRY2, CSAG3, CSMD2, CTSH, CYBB, CYP1A2, CYP4A22, CYP4F11, CYP4F3, CYTH3, DAAM1, DENND5A, DGLUCY, DHX34, DHX58, DIABLO, DIPK2A, DLG2, DLG5, DNAH8, DNAH9, DNAJA3, DNAJC27, DOK6, DOP1B, DPY19L4, DRD5, DRP2, DSCAM, DTNB, EEF2K, EFCAB6, EFCAB7, EFNA1, EIF2AK4, ELMOD2, ELN, EML3, EML5, EML6, EN2, ENDOU, ENPP6, EOGT, EPB41L5, EPCIP, EPG5, EPSTI1, EXD1, EXT2, EZH1, FAAP100, FAM117B, FAM13B, FAM221A, FAM50B, FANCE, FBLN5, FBXO42, FERRY3, FETUB, FHIP2A, FKBP9, FNDC3A, FRMD5, FRRS1, FYB1, FYN, GAL, GATB, GFPT2, GIPC2, GIPR, GLCE, GLYCTK, GMNC, GOLGA8B, GOLGA8S, GPRC5D, GPRC6A, GPSM2, GPSM3, GRAMD2B, GRAMD4, GREM1, GRHL1, GRHL2, GRP, GTPBP2, GTPBP3, GULP1, H3C6, HARS2, HBB, HCN1, HCN3, HECTD1, HECTD4, HERPUD2, HIF1A, HINFP, HIP1, HOOK3, HS6ST3, IFT172, IGF1, IL17D, IL1R2, IMPACT, IRF2BPL, ITGAM, ITGAX, ITGB8, JMY, JUND, KCND2, KDM4A, KDM7A, KIAA1217, KIAA1549, KIF15, KIF18A, KLF4, KLHL6, KLRG1, KPTN, KRABD2, KRT24, KRTAP8-1, L3MBTL4, LAMB1, LAMB4, LAMC1, LANCL1, LCORL, LGALS12, LGALS9, LGR4, LIMCH1, LIMK1, LIMK2, LIPT1, LMBR1L, LMF2, LMLN, LMO1, LMO7, LONRF1, LRFN3, LRRC1, LTBP1, LTN1, MAGEA6, MAGI3, MAML1, MAN2A2, MATR3, MBOAT2, MBOAT4, MCM10, MED9, MEGF8, METTL25, MGA, MGAT3, MID1, MITF, MMP26, MSL2, MT3, MTHFSD, MTMR3, MTRF1, MUC13, MUC19, MVP, MYADM, MYLIP, MYLK4, MYO16, MYO5A, MYO9A, NAA35, NANP, NAT14, NECAB1, NECAB3, NEK7, NELFB, NEURL2, NEXMIF, NFATC2, NFIA, NHLRC2, NIPA1, NIPAL2, NR2F2, NR3C1, NRBP2, NRM, NTRK1, NUDT18, ONECUT2, OOEP, OSBPL2, OTUD6B, OXSR1, P2RY10, PACC1, PAGE2, PANK3, PAPPA2, PAQR7, PAX6, PBXIP1, PCOLCE, PCSK6, PDE4DIP, PDGFRA, PDIK1L, PERP, PGBD2, PIBF1, PIGA, PIK3C3, PINLYP, PLA2G6, PLAGL1, PLB1, PLCB4, PLOD2, PML, PPARD, PPARGC1B, PPFIBP2, PRDM12, PRIM2, PRKAA2, PRKG1, PRKG2, PRODH2, PROSER1, PRSS2, PSMA8, PTK7, PTPN4, PTPRB, PTPRR, PUS10, PYGL, RAB12, RAB6D, RABL2B, RAC2, RAD54B, RALGPS2, RARB, RBM15, RBM46, RCBTB1, RDH10, RDM1, RGL2, RHBDD3, RIC8A, RLIM, RNF152, RNF183, RNF24, RNF8, RNPEPL1, ROR1, RPS6KL1, RTL6, S100A11, S100A9, SACM1L, SATB1, SATB2, SCHIP1, SCN2A, SCN4A, SCNN1D, SCUBE3, SEC24A, SEPTIN4, SERPINB10, SHOC1, SLC16A3, SLC16A4, SLC1A3, SLC25A45, SLC25A51, SLC26A4, SLC2A13, SLC38A11, SLC39A1, SLC39A12, SLC44A4, SLC4A1, SLCO1C1, SNTG1, SPAG17, SPEG, SPIN4, SPMIP4, SPTY2D1, SRPRA, ST3GAL1, STK35, SULT1A2, SYNJ2, TAAR5, TAL2, TANGO2, TASOR, TBC1D22B, TCF12, TCF7, TCTN2, TEKT2, TGFB2, TGFBR3, TIGD2, TIPE1, TIRAP, TLR10, TMED8, TMEM164, TMEM38A, TMEM40, TMEM47, TNFRSF10A, TNFRSF21, TNN, TOB2, TPMT, TRAF3, TRAPPC8, TRDN, TRERF1, TRIM69, TRPM1, TSC2, TSEN34, TSHZ1, TSPOAP1, TST, TTC21B, TTC8, TTLL13, TXLNA, TXLNB, TXNDC16, TYW2, UBR1, ULK2, ULK3, USP30, USP31, UTRN, VAV1, VPS35L, VWDE, WASHC5, WASL, XXYLT1, YPEL5, ZBTB24, ZBTB4, ZDHHC20, ZDHHC21, ZIC5, ZKSCAN2, ZKSCAN3, ZKSCAN8, ZMYM6, ZNF12, ZNF148, ZNF212, ZNF225, ZNF263, ZNF280B, ZNF329, ZNF341, ZNF385D, ZNF404, ZNF426, ZNF44, ZNF491, ZNF507, ZNF536, ZNF552, ZNF567, ZNF569, ZNF595, ZNF614, ZNF652, ZNF678, ZNF680, ZNF761, ZNF77, ZNF793, ZNF81, ZNF843, ZNF93
Column: CAS-115-452-s009.xlsx-miR-19a-Symbol

Genes (1300): A2ML1, AADAC, ABCA2, ABCA7, ABCC12, ABCC3, ABCC4, ABCC6, ACACB, ACADS, ACBD3, ACE, ACKR4, ACO1, ACOD1, ACP2, ACSL1, ACSL6, ACSS3, ADAM7, ADAMTS1, ADAMTS13, ADAMTS9, ADAMTSL1, ADCY7, ADCY9, ADGRE3, ADGRG1, ADGRG5, ADGRL1, ADGRV1, ADORA3, ADRA1A, ADRB1, ADTRP, AFAP1L2, AFF2, AFG2B, AGBL2, AGBL4, AGER, AGFG2, AGO2, AGPAT3, AHCYL2, AHSP, AK7, AKAP19, AKR1C2, AKR1D1, ALDH1L1, ALDH2, ALDH3A2, AMFR, AMT, AMY2A, ANGPT4, ANK1, ANK3, ANKAR, ANKLE2, ANKRD30B, ANKRD33, ANKRD33B, ANKRD52, ANO10, ANPEP, AP3S2, AP4E1, APCDD1, APOBEC3C, APOBEC3F, APOC1, APOH, APPL2, AQP5, ARAP1, AREL1, ARHGAP19, ARHGAP26, ARHGAP27, ARHGAP29, ARHGAP35, ARHGEF10L, ARHGEF3, ARHGEF37, ARHGEF40, ARHGEF6, ARL11, ARL6, ARMH4, ARRDC3, ASB15, ASCL3, ASPH, ATF3, ATG14, ATP11A, ATP1A4, ATP6V0A4, ATP6V0E2, ATP7B, ATP8A2, ATP8B2, ATP9A, ATP9B, AVPI1, AZGP1, AZIN2, BACH2, BAHD1, BAIAP2, BARX2, BAZ2B, BCAN, BCAS1, BCAS3, BCL11A, BCL2L14, BCLAF3, BICD2, BIN2, BLZF1, BMP3, BMPER, BNIP2, BOD1, BPIFB4, BRAP, BRINP1, BRINP2, BSN, BTBD8, BTG2, BTN3A1, BTNL3, BTRC, C10orf67, C12orf42, C13orf46, C16orf90, C18orf54, C19orf47, C1QTNF9B, C1orf198, C1orf216, C1orf53, C20orf203, C3orf85, C4orf50, C8A, C9orf72, CA8, CACHD1, CACNA1A, CACNA1C, CACNA1D, CACNA2D1, CACNB2, CALCOCO2, CALD1, CALHM2, CAMK2B, CAMSAP2, CAND2, CAPN7, CAPS2, CARD19, CARMIL1, CARMIL2, CASKIN1, CASP8, CASS4, CATSPERB, CATSPERG, CAVIN3, CBX7, CCDC102B, CCDC149, CCDC157, CCDC163, CCDC170, CCDC171, CCDC186, CCDC30, CCDC54, CCDC9, CCDC92, CCKBR, CCL22, CCL28, CCNG2, CCNYL1, CCR3, CCSAP, CD160, CD163L1, CD226, CD302, CD44, CDC42BPA, CDC42EP3, CDH17, CDH19, CDH7, CDH8, CDK15, CEACAM16, CEACAM19, CEACAM20, CEACAM5, CEBPB, CEMP1, CEP152, CEP57L1, CEP78, CEP97, CETP, CFAP263, CFAP43, CFAP52, CFAP69, CFAP70, CFH, CHAC1, CHDH, CHIT1, CHP2, CHPF, CIB2, CILP, CIMIP5, CLCN5, CLCNKA, CLDN18, CLEC11A, CLEC1B, CLMN, CLNK, CLOCK, CLP1, CLPB, CLSTN3, CNGA3, CNGB1, CNKSR1, CNTROB, COG1, COL10A1, COL19A1, COL1A1, COL22A1, COL2A1, COL5A3, COL9A2, COQ7, CORO2A, CPAMD8, CPB1, CPEB3, CPLANE1, CPNE5, CPNE7, CPS1, CPXM2, CREB3L2, CRHR2, CROCC, CRPPA, CRTC1, CRTC2, CRX, CRYL1, CSMD2, CSRNP2, CTHRC1, CTIF, CTSH, CUBN, CUL7, CXCL9, CXCR2, CYB561, CYLD, CYP1A2, CYP1B1, CYP24A1, CYP27B1, CYP2S1, CYP3A43, DCAF4, DCAF5, DCAKD, DCC, DCD, DCLK2, DCLRE1A, DCP1B, DCST1, DDHD1, DDX51, DDX59, DEFB119, DENND1B, DENND3, DENND4B, DENND6B, DET1, DGCR6L, DGKG, DGLUCY, DHRS9, DHX57, DIP2B, DIPK2A, DIRAS3, DLG2, DLGAP2, DLX6, DMGDH, DMRT3, DMRTB1, DMXL1, DNAAF11, DNAH10, DNAH8, DNAH9, DNAJA3, DNAJB14, DNAJC16, DNAJC5G, DNAJC6, DNAL4, DNASE1L3, DOCK5, DOP1B, DPEP2, DPEP2NB, DPP9, DPY19L4, DSG4, DSP, DTX3, DUOX1, DUXA, DVL1, DYNC2I1, DYNLT2, DZIP3, E2F7, E4F1, EARS2, EBLN2, ECHDC2, EDA2R, EDARADD, EDDM3A, EEF2K, EFHC1, EFL1, EFNA3, EFNA5, EFNB3, EHD4, EID2B, EIF3C, EIF4E1B, ELFN1, EML6, ENPP1, ENPP6, ENPP7, EOGT, EP400, EPHA4, EPO, ERCC6, ERCC6L, ERCC6L2, ERICH5, ERLIN2, ERMP1, ESRP1, ESRRG, ETV1, ETV3, EXO5, EXOC7, EXT2, EYS, FAAP100, FAM107A, FAM114A1, FAM114A2, FAM13B, FAM171B, FAM185A, FAM186A, FAM20A, FAM217A, FAM221B, FAM234B, FAM240A, FAM78B, FANCE, FANCM, FAXC, FBLN7, FBXL2, FBXO15, FBXO30, FBXO39, FBXO42, FCHSD1, FCMR, FCSK, FDXR, FER, FER1L5, FETUB, FEZF1, FGD2, FGD4, FGF16, FGL2, FHOD3, FIGN, FLCN, FLNC, FLRT3, FLT1, FMO2, FMO5, FMOD, FOXC1, FOXP2, FREM3, FSCN3, FTO, FUT1, FYB1, FZD6, GABRB2, GALNT14, GALR2, GARIN1A, GAS2L1, GATB, GBF1, GCNT3, GDAP2, GDPD4, GDPD5, GFI1B, GFOD1, GFRA1, GGT7, GIMAP8, GIP, GJA1, GKAP1, GLDC, GLIPR1L2, GLT1D1, GNB4, GNLY, GNPTAB, GORASP1, GPAT2, GPC5, GPD2, GPHRB, GPM6B, GPNMB, GPR137B, GPR141, GPR161, GPR171, GPR27, GPR68, GPR85, GPRC5A, GRAMD1B, GREB1L, GREM1, GRIK1, GRIK4, GSDMB, GSTCD, GTPBP2, GTPBP3, GUCY1A1, GULP1, GYG2, HAPLN1, HBB, HBP1, HCK, HECTD1, HECTD3, HECTD4, HECW1, HEG1, HELZ, HEPH, HEPHL1, HERC6, HEY1, HFM1, HHAT, HID1, HMCN2, HMGA2, HMSD, HOXA1, HOXD8, HROB, HSD11B1L, HSF2BP, HSF5, HSPA1B, HTR1D, HTR2A, HTR2B, HTR3C, IBA57, ICAM4, IDNK, IFI44L, IFNL1, IFT172, IGHMBP2, IGSF8, IL21R, IL4I1, ILDR2, INHBA, INO80, INPP5B, INPPL1, INSL6, INTU, IP6K1, IQGAP2, ITGA8, ITGAD, ITGAM, ITGB8, ITK, ITM2A, ITPKB, ITPRID1, JAG1, KANK3, KANSL3, KATNA1, KCNH6, KCNJ14, KCNJ9, KCNK3, KCNMA1, KCNN1, KCTD1, KCTD13, KCTD5, KCTD7, KDM3A, KHDRBS2, KIAA1328, KIAA1549, KIAA2012, KIF5A, KIFC3, KLF10, KLF12, KLF3, KLHL2, KLHL25, KLHL3, KLK1, KMT5C, KRT12, KRT222, KRT23, KRT6A, KYAT3, KYNU, LAD1, LAMA2, LAMA3, LAMC2, LARP6, LCA5, LCT, LDB3, LEPR, LHFPL4, LHX5, LIFR, LILRB1, LIMCH1, LIPC, LMBR1L, LMF1, LMLN, LMO7, LNX2, LOC400499, LONRF1, LPAR5, LPIN2, LPO, LRBA, LRCH3, LRCOL1, LRIG3, LRP1B, LRRC41, LRRC63, LRRC72, LRRD1, LRRTM4, LRTM3, LSAMP, LSS, LTBR, LVRN, LYZL4, MAGI1, MAGI2, MAGI3, MAML3, MAN1A1, MAN2A2, MAP2K4, MAP3K15, MAP3K19, MAPK15, MARCHF7, MBOAT2, MBP, MCM8, MCTP2, MDC1, MED13L, MED22, MEFV, MEGF11, MEGF8, MEI1, METAP1D, METTL14, MGA, MGAM, MGAM2, MICA, MIGA1, MILR1, MISFA, MIXL1, MKRN2OS, MKS1, MLC1, MMP20, MMP26, MNMIP1, MORN5, MOSMO, MOV10, MS4A12, MS4A2, MS4A8, MSGN1, MSL2, MSX1, MTA2, MTCL2, MTF1, MTHFSD, MTM1, MTMR4, MUC16, MUC19, MVP, MYADM, MYH14, MYH3, MYO1B, MYO1H, MYO7A, MYO9A, MYOM3, MYOT, MYRF, MYZAP, NAA60, NAALADL2, NAB1, NALCN, NANOG, NAPB, NAPEPLD, NAV2, NAV3, NBPF11, NBPF14, NDE1, NDRG2, NDRG4, NECTIN4, NEK1, NELFB, NEO1, NEUROD1, NFASC, NFE2, NFIB, NFKBID, NFRKB, NHLRC2, NHSL2, NIBAN1, NKAIN4, NKX3-1, NLGN1, NLRP1, NME5, NMNAT2, NOL3, NPAS3, NPEPPS, NPFFR1, NPR1, NR1H3, NR2E3, NR3C1, NR6A1, NSF, NTRK1, NUMB, NXPH3, OBSCN, OCM2, ODAM, OMA1, ONECUT2, OR10G3, OR10K1, OR13C3, OR1D5, OR1J1, OR1L1, OR2A4, OR2A5, OR2AG2, OR2M3, OR2T12, OR51D1, OR51M1, OR52A5, OR5A1, OR5AS1, OR5BS1, OR7D2, OR7D4, OSBPL1A, OSBPL6, OTOA, OTUD6B, OVCH1, OXCT1, OXGR1, P2RX2, P2RX4, P3H3, PABIR3, PACC1, PACRG, PADI2, PAK5, PALM2AKAP2, PANK1, PAPOLG, PAPPA2, PAQR6, PARD6B, PAWR, PBX2, PCDHA4, PCDHB1, PCDHB16, PCDHB9, PCDHGB7, PCSK7, PDE1B, PDGFRA, PDZD2, PDZD8, PELI1, PER3, PF4, PGBD4, PGF, PHACTR2, PHAF1, PHLDA1, PHLPP2, PIAS3, PIEZO2, PIK3C3, PIK3R6, PIKFYVE, PILRB, PIWIL2, PJVK, PKD1, PKD1L1, PKP4, PLA2G15, PLA2G2D, PLA2G5, PLA2G6, PLAGL1, PLB1, PLCE1, PLD1, PLEKHA3, PLEKHA5, PLEKHA7, PLIN5, PLPP3, PLXND1, PMEPA1, PNMA6F, PNMA8A, PNPLA1, POFUT4, POLH, POTEH, PPARA, PPEF2, PPFIA1, PPFIA2, PPFIBP1, PPIL6, PPP1R15A, PPP1R16B, PPP1R21, PPP2R3A, PPP3R1, PRAMEF17, PRDM15, PRICKLE1, PRICKLE2, PRKAA1, PROM1, PROSER1, PRR27, PRRG1, PRSS54, PRX, PSG11, PSG2, PSG5, PSG7, PSG9, PSMA8, PSTPIP2, PTCH2, PTGFR, PTGIR, PTGR2, PTPN22, PTPRB, PTPRH, PTPRK, PTPRQ, PTPRZ1, PVALB, RAB31, RAB3B, RAB3D, RAB40A, RAC2, RAI14, RAI2, RALGPS2, RAMP2, RANBP17, RASGRP1, RASL10B, RASSF3, RBM20, RBM47, RBP1, RCAN1, RDH10, RECK, REEP2, RELL2, RELN, REN, RERGL, RFPL4B, RFX4, RGL1, RGPD4, RHBDD3, RHOBTB1, RHOT1, RIC3, RIC8B, RIMBP2, RIMKLB, RIMS1, RIMS2, RIMS3, RIN1, RIN3, RIOK1, RLF, RLIM, RNASEK, RND2, RNF212B, RNF227, RNF24, ROR2, RP1, RPGRIP1, RPRD2, RPS6KA2, RPTOR, RRAS, RRP36, RSPO1, RUNX1T1, RYR2, SAGE1, SASH3, SATB1, SATB2, SAXO1, SCAND3, SCGB1D4, SCIN, SCN3A, SCUBE2, SCYL3, SDCCAG8, SDE2, SDK1, SEC14L2, SEC24A, SELPLG, SEMA3A, SEMA3B, SEMA3C, SEMA3D, SEMA4A, SEPTIN10, SEPTIN3, SEPTIN4, SERAC1, SERINC5, SERPINA1, SERPINB11, SETD1A, SETD3, SETD9, SEZ6L, SEZ6L2, SFXN5, SGK1, SH2B1, SH2B3, SH2D4A, SH3BGRL2, SH3GL3, SH3TC2, SHANK2, SHC3, SHH, SHISA9, SHLD3, SHROOM1, SIAH1, SIDT1, SIGLEC1, SIN3A, SIPA1L3, SLC10A7, SLC12A2, SLC12A4, SLC14A2, SLC16A9, SLC1A3, SLC22A5, SLC23A3, SLC25A23, SLC25A31, SLC25A51, SLC27A1, SLC30A3, SLC34A2, SLC37A3, SLC38A7, SLC39A1, SLC39A7, SLC47A1, SLC4A8, SLC68A1, SLC6A15, SLC6A7, SLC75A1, SLC8B1, SLCO1B1, SLIT3, SLITRK5, SLX4, SMAD6, SMARCA1, SMG9, SMIM17, SMIM42, SMYD1, SNX15, SNX16, SORBS1, SOX12, SOX9, SPACA9, SPAG17, SPATA12, SPATA17, SPATA31G1, SPATA7, SPDYE5, SPECC1L, SPEG, SPHKAP, SPICE1, SPIN4, SPINT1, SPIRE1, SPMIP6, SPNS3, SPOPL, SPRED1, SPTA1, SPTBN1, SPTBN2, SPTBN4, SPTY2D1, SQOR, SRGAP2, SRGAP3, SRL, SRPRA, SSPN, SSTR2, ST3GAL3, ST3GAL6, ST6GALNAC3, STAMBPL1, STAT1, STATH, STEAP1, STEAP1B, STK10, STK3, STK31, STK33, STK35, STK36, STON1, STOX2, STPG1, SULF1, SULT1A2, SULT1C4, SULT2B1, SUN2, SUSD1, SV2C, SVEP1, SVIP, SYBU, SYCP1, SYCP2, SYNE1, SYNPO, SYNPO2, SYP, SYT14, SYT16, SYTL3, TANGO2, TAS2R4, TASOR, TBCEL, TCL1A, TDRD5, TEP1, TEPSIN, TET2, TEX38, TFEC, THAP6, TIGD1, TIGD7, TIMM23B, TINAGL1, TIPE1, TJAP1, TJP1, TK2, TLE1, TLR10, TLR6, TM4SF18, TMEFF2, TMEM130, TMEM144, TMEM164, TMEM175, TMEM196, TMEM213, TMEM214, TMEM239, TMEM25, TMEM268, TMEM37, TMEM67, TMPRSS9, TNFRSF14, TNFRSF9, TNFSF11, TNS2, TNXB, TOB2, TOGARAM1, TOPAZ1, TP53I11, TRAF3, TRAF5, TRAF7, TRDN, TRIM2, TRIM36, TRIM38, TRIM40, TRIM49B, TRIM55, TRIM56, TRIM62, TRIP4, TRIT1, TRMT1L, TRPC3, TRPM3, TSC22D1, TSC22D2, TSC22D3, TSEN34, TSHR, TSHZ3, TSLIG3C, TSPAN17, TTC21A, TTC23, TTC39B, TTC7B, TTLL5, TTLL9, TTYH2, TULP2, TXK, TXLNA, UBASH3B, UBR1, UBR2, UBR3, UBTD2, UNC13A, UNC45B, UNC5C, UNC5D, UNC80, UPK1A, UPP1, USF3, USH2A, USP32, USP40, USP44, USP49, USP54, UST, UTRN, VAV1, VGLL4, VIL1, VPS13D, VPS39, VSTM4, VWF, WARS2, WASF3, WASL, WDR53, WDR76, WDR93, WNT3, WNT5A, WNT7A, WNT7B, WWP2, XAF1, XKR4, XPO5, XXYLT1, YAP1, YOD1, YTHDC2, ZBTB10, ZBTB21, ZBTB24, ZBTB3, ZBTB8B, ZC2HC1C, ZC3H12C, ZC3H7B, ZDHHC11B, ZDHHC21, ZFP57, ZGLP1, ZKSCAN2, ZKSCAN8, ZMIZ2, ZNF12, ZNF148, ZNF185, ZNF197, ZNF200, ZNF202, ZNF208, ZNF212, ZNF225, ZNF25, ZNF263, ZNF276, ZNF311, ZNF320, ZNF329, ZNF333, ZNF334, ZNF341, ZNF350, ZNF395, ZNF416, ZNF426, ZNF44, ZNF483, ZNF496, ZNF507, ZNF525, ZNF528, ZNF536, ZNF543, ZNF550, ZNF552, ZNF555, ZNF558, ZNF565, ZNF569, ZNF574, ZNF587B, ZNF592, ZNF614, ZNF621, ZNF627, ZNF652, ZNF667, ZNF678, ZNF680, ZNF681, ZNF718, ZNF764, ZNF777, ZNF780A, ZNF813, ZNF83, ZNRF1, ZNRF3, ZSCAN18, ZSCAN2, ZSCAN21, ZSCAN30, ZZEF1
Column: CAS-115-452-s009.xlsx-miR-19b-ENS_ID

Genes (1302): A2ML1, AADAC, ABCA2, ABCA7, ABCC12, ABCC3, ABCC4, ABCC6, ACACB, ACADS, ACBD3, ACE, ACKR4, ACO1, ACOD1, ACP2, ACSL1, ACSL6, ACSS3, ADAM7, ADAMTS1, ADAMTS13, ADAMTS9, ADAMTSL1, ADCY7, ADCY9, ADGRE3, ADGRG1, ADGRG5, ADGRL1, ADGRV1, ADORA3, ADRA1A, ADRB1, ADTRP, AFAP1L2, AFF2, AFG2B, AGBL2, AGBL4, AGER, AGFG2, AGO2, AGPAT3, AHCYL2, AHSP, AK7, AKAP19, AKR1C2, AKR1D1, ALDH1L1, ALDH2, ALDH3A2, AMFR, AMT, AMY2A, ANGPT4, ANK1, ANK3, ANKAR, ANKLE2, ANKRD30B, ANKRD33, ANKRD33B, ANKRD52, ANO10, ANPEP, AP3S2, AP4E1, APCDD1, APOBEC3C, APOBEC3F, APOC1, APOH, APPL2, AQP5, ARAP1, AREL1, ARHGAP19, ARHGAP26, ARHGAP27, ARHGAP29, ARHGAP35, ARHGEF10L, ARHGEF3, ARHGEF37, ARHGEF40, ARHGEF6, ARL11, ARL6, ARMH4, ARRDC3, ASB15, ASCL3, ASPH, ATF3, ATG14, ATP11A, ATP1A4, ATP6V0A4, ATP6V0E2, ATP7B, ATP8A2, ATP8B2, ATP9A, ATP9B, AVPI1, AZGP1, AZIN2, BACH2, BAHD1, BAIAP2, BARX2, BAZ2B, BCAN, BCAS1, BCAS3, BCL11A, BCL2L14, BCLAF3, BHLHE40, BICD2, BIN2, BLZF1, BMP3, BMPER, BNIP2, BOD1, BPIFB4, BRAP, BRINP1, BRINP2, BSN, BTBD8, BTG2, BTN3A1, BTNL3, BTRC, C10orf67, C12orf42, C13orf46, C16orf90, C18orf54, C19orf47, C1QTNF9B, C1orf198, C1orf216, C1orf53, C20orf203, C3orf85, C4orf50, C8A, C9orf72, CA8, CACHD1, CACNA1A, CACNA1C, CACNA1D, CACNA2D1, CACNB2, CALCOCO2, CALD1, CALHM2, CAMK2B, CAMSAP2, CAND2, CAPN7, CAPS2, CARD19, CARMIL1, CARMIL2, CASKIN1, CASP8, CASS4, CATSPERB, CATSPERG, CAVIN3, CBX7, CCDC102B, CCDC149, CCDC157, CCDC163, CCDC170, CCDC171, CCDC186, CCDC30, CCDC54, CCDC9, CCDC92, CCKBR, CCL22, CCL28, CCNG2, CCNYL1, CCR3, CCSAP, CD160, CD163L1, CD226, CD302, CD44, CDC42BPA, CDC42EP3, CDH17, CDH19, CDH7, CDH8, CDK15, CEACAM16, CEACAM19, CEACAM20, CEACAM5, CEBPB, CEMP1, CEP152, CEP57L1, CEP78, CEP97, CETP, CFAP263, CFAP43, CFAP52, CFAP69, CFAP70, CFH, CHAC1, CHDH, CHIT1, CHP2, CHPF, CIB2, CILP, CIMIP5, CLCN5, CLCNKA, CLDN18, CLEC11A, CLEC1B, CLMN, CLNK, CLOCK, CLP1, CLPB, CLSTN3, CNGA3, CNGB1, CNKSR1, CNTROB, COG1, COL10A1, COL19A1, COL1A1, COL22A1, COL2A1, COL5A3, COL9A2, COQ7, CORO2A, CPAMD8, CPB1, CPEB3, CPLANE1, CPNE5, CPNE7, CPS1, CPXM2, CREB3L2, CRHR2, CROCC, CRPPA, CRTC1, CRTC2, CRX, CRYL1, CSMD2, CSRNP2, CTHRC1, CTIF, CTSH, CUBN, CUL7, CXCL9, CXCR2, CYB561, CYLD, CYP1A2, CYP1B1, CYP24A1, CYP27B1, CYP2B6, CYP2S1, CYP3A43, DCAF4, DCAF5, DCAKD, DCC, DCD, DCLK2, DCLRE1A, DCP1B, DCST1, DDHD1, DDX51, DDX59, DEFB119, DENND1B, DENND3, DENND4B, DENND6B, DET1, DGCR6L, DGKG, DGLUCY, DHRS9, DHX57, DIP2B, DIPK2A, DIRAS3, DLG2, DLGAP2, DLX6, DMGDH, DMRT3, DMRTB1, DMXL1, DNAAF11, DNAH10, DNAH8, DNAH9, DNAJA3, DNAJB14, DNAJC16, DNAJC5G, DNAJC6, DNAL4, DNASE1L3, DOCK5, DOP1B, DPEP2, DPEP2NB, DPP9, DPY19L4, DSG4, DSP, DTX3, DUOX1, DUXA, DVL1, DYNC2I1, DYNLT2, DZIP3, E2F7, E4F1, EARS2, EBLN2, ECHDC2, EDA2R, EDARADD, EDDM3A, EEF2K, EFHC1, EFL1, EFNA3, EFNA5, EFNB3, EHD4, EID2B, EIF3C, EIF4E1B, ELFN1, EML6, ENPP1, ENPP6, ENPP7, EOGT, EP400, EPHA4, EPO, ERCC6, ERCC6L, ERCC6L2, ERICH5, ERLIN2, ERMP1, ESRP1, ESRRG, ETV1, ETV3, EXO5, EXOC7, EXT2, EYS, FAAP100, FAM107A, FAM114A1, FAM114A2, FAM13B, FAM171B, FAM185A, FAM186A, FAM20A, FAM217A, FAM221B, FAM234B, FAM240A, FAM78B, FANCE, FANCM, FAXC, FBLN7, FBXL2, FBXO15, FBXO30, FBXO39, FBXO42, FCHSD1, FCMR, FCSK, FDXR, FER, FER1L5, FETUB, FEZF1, FGD2, FGD4, FGF16, FGL2, FHOD3, FIGN, FLCN, FLNC, FLRT3, FLT1, FMO2, FMO5, FMOD, FOXC1, FOXP2, FREM3, FSCN3, FTO, FUT1, FYB1, FZD6, GABRB2, GALNT14, GALR2, GARIN1A, GAS2L1, GATB, GBF1, GCNT3, GDAP2, GDPD4, GDPD5, GFI1B, GFOD1, GFRA1, GGT7, GIMAP8, GIP, GJA1, GKAP1, GLDC, GLIPR1L2, GLT1D1, GNB4, GNLY, GNPTAB, GORASP1, GPAT2, GPC5, GPD2, GPHRB, GPM6B, GPNMB, GPR137B, GPR141, GPR161, GPR171, GPR27, GPR68, GPR85, GPRC5A, GRAMD1B, GREB1L, GREM1, GRIK1, GRIK4, GSDMB, GSTCD, GTPBP2, GTPBP3, GUCY1A1, GULP1, GYG2, HAPLN1, HBB, HBP1, HCK, HECTD1, HECTD3, HECTD4, HECW1, HEG1, HELZ, HEPH, HEPHL1, HERC6, HEY1, HFM1, HHAT, HID1, HMCN2, HMGA2, HMSD, HOXA1, HOXD8, HROB, HSD11B1L, HSF2BP, HSF5, HSPA1B, HTR1D, HTR2A, HTR2B, HTR3C, IBA57, ICAM4, IDNK, IFI44L, IFNL1, IFT172, IGHMBP2, IGSF8, IL21R, IL4I1, ILDR2, INHBA, INO80, INPP5B, INPPL1, INSL6, INTU, IP6K1, IQGAP2, ITGA8, ITGAD, ITGAM, ITGB8, ITK, ITM2A, ITPKB, ITPRID1, JAG1, KANK3, KANSL3, KATNA1, KCNH6, KCNJ14, KCNJ9, KCNK3, KCNMA1, KCNN1, KCTD1, KCTD13, KCTD5, KCTD7, KDM3A, KHDRBS2, KIAA1328, KIAA1549, KIAA2012, KIF5A, KIFC3, KLF10, KLF12, KLF3, KLHL2, KLHL25, KLHL3, KLK1, KMT5C, KRT12, KRT222, KRT23, KRT6A, KYAT3, KYNU, LAD1, LAMA2, LAMA3, LAMC2, LARP6, LCA5, LCT, LDB3, LEPR, LHFPL4, LHX5, LIFR, LILRB1, LIMCH1, LIPC, LMBR1L, LMF1, LMLN, LMO7, LNX2, LOC400499, LONRF1, LPAR5, LPIN2, LPO, LRBA, LRCH3, LRCOL1, LRIG3, LRP1B, LRRC41, LRRC63, LRRC72, LRRD1, LRRTM4, LRTM3, LSAMP, LSS, LTBR, LVRN, LYZL4, MAGI1, MAGI2, MAGI3, MAML3, MAN1A1, MAN2A2, MAP2K4, MAP3K15, MAP3K19, MAPK15, MARCHF7, MBOAT2, MBP, MCM8, MCTP2, MDC1, MED13L, MED22, MEFV, MEGF11, MEGF8, MEI1, METAP1D, METTL14, MGA, MGAM, MGAM2, MICA, MIGA1, MILR1, MISFA, MIXL1, MKRN2OS, MKS1, MLC1, MMP20, MMP26, MNMIP1, MORN5, MOSMO, MOV10, MS4A12, MS4A2, MS4A8, MSGN1, MSL2, MSX1, MTA2, MTCL2, MTF1, MTHFSD, MTM1, MTMR4, MUC16, MUC19, MVP, MYADM, MYH14, MYH3, MYO1B, MYO1H, MYO7A, MYO9A, MYOM3, MYOT, MYRF, MYZAP, NAA60, NAALADL2, NAB1, NALCN, NANOG, NAPB, NAPEPLD, NAV2, NAV3, NBPF11, NBPF14, NDE1, NDRG2, NDRG4, NECTIN4, NEK1, NELFB, NEO1, NEUROD1, NFASC, NFE2, NFIB, NFKBID, NFRKB, NHLRC2, NHSL2, NIBAN1, NKAIN4, NKX3-1, NLGN1, NLRP1, NME5, NMNAT2, NOL3, NPAS3, NPEPPS, NPFFR1, NPR1, NR1H3, NR2E3, NR3C1, NR6A1, NSF, NTRK1, NUMB, NXPH3, OBSCN, OCM2, ODAM, OMA1, ONECUT2, OR10G3, OR10K1, OR13C3, OR1D5, OR1J1, OR1L1, OR2A4, OR2A5, OR2AG2, OR2M3, OR2T12, OR51D1, OR51M1, OR52A5, OR5A1, OR5AS1, OR7D2, OR7D4, OSBPL1A, OSBPL6, OTOA, OTUD6B, OVCH1, OXCT1, OXGR1, P2RX2, P2RX4, P3H3, PABIR3, PACC1, PACRG, PADI2, PAK5, PAK6, PALM2AKAP2, PANK1, PAPOLG, PAPPA2, PAQR6, PARD6B, PAWR, PBX2, PCDHA4, PCDHB1, PCDHB16, PCDHB9, PCDHGB7, PCSK7, PDE1B, PDGFRA, PDZD2, PDZD8, PELI1, PER3, PF4, PGBD4, PGF, PHACTR2, PHAF1, PHLDA1, PHLPP2, PIAS3, PIEZO2, PIK3C3, PIK3R6, PIKFYVE, PILRB, PIWIL2, PJVK, PKD1, PKD1L1, PKP4, PLA2G15, PLA2G2D, PLA2G5, PLA2G6, PLAGL1, PLB1, PLCE1, PLD1, PLEKHA3, PLEKHA5, PLEKHA7, PLIN5, PLPP3, PLXND1, PMEPA1, PNMA6F, PNMA8A, PNPLA1, POFUT4, POLH, POTEH, PPARA, PPEF2, PPFIA1, PPFIA2, PPFIBP1, PPIL6, PPP1R15A, PPP1R16B, PPP1R21, PPP2R3A, PPP3R1, PRAMEF17, PRDM15, PRICKLE1, PRICKLE2, PRKAA1, PROM1, PROSER1, PRR27, PRRG1, PRSS54, PRX, PSG11, PSG2, PSG5, PSG7, PSG9, PSMA8, PSTPIP2, PTCH2, PTGFR, PTGIR, PTGR2, PTPN22, PTPRB, PTPRH, PTPRK, PTPRQ, PTPRZ1, PVALB, RAB31, RAB3B, RAB3D, RAB40A, RAC2, RAI14, RAI2, RALGPS2, RAMP2, RANBP17, RASGRP1, RASL10B, RASSF3, RBM20, RBM47, RBP1, RCAN1, RDH10, RECK, REEP2, RELL2, RELN, REN, RERGL, RFPL4B, RFX4, RGL1, RGPD4, RHBDD3, RHOBTB1, RHOT1, RIC3, RIC8B, RIMBP2, RIMKLB, RIMS1, RIMS2, RIMS3, RIN1, RIN3, RIOK1, RLF, RLIM, RNASEK, RND2, RNF212B, RNF227, RNF24, ROR2, RP1, RPGRIP1, RPRD2, RPS6KA2, RPTOR, RRAS, RRP36, RSPO1, RUNX1T1, RYR2, SAGE1, SASH3, SATB1, SATB2, SAXO1, SCAND3, SCGB1D4, SCIN, SCN3A, SCUBE2, SCYL3, SDCCAG8, SDE2, SDK1, SEC14L2, SEC24A, SELPLG, SEMA3A, SEMA3B, SEMA3C, SEMA3D, SEMA4A, SEPTIN10, SEPTIN3, SEPTIN4, SERAC1, SERINC5, SERPINA1, SERPINB11, SETD1A, SETD3, SETD9, SEZ6L, SEZ6L2, SFXN5, SGK1, SH2B1, SH2B3, SH2D4A, SH3BGRL2, SH3GL3, SH3TC2, SHANK2, SHC3, SHH, SHISA9, SHROOM1, SIAH1, SIDT1, SIGLEC1, SIN3A, SIPA1L3, SLC10A7, SLC12A2, SLC12A4, SLC14A2, SLC16A9, SLC1A3, SLC22A5, SLC23A3, SLC25A23, SLC25A31, SLC25A51, SLC27A1, SLC30A3, SLC34A2, SLC37A3, SLC38A7, SLC39A1, SLC39A7, SLC47A1, SLC4A8, SLC68A1, SLC6A15, SLC6A7, SLC75A1, SLC8B1, SLCO1B1, SLIT3, SLITRK5, SLX4, SMAD6, SMARCA1, SMG9, SMIM17, SMYD1, SNX15, SNX16, SORBS1, SOX12, SOX9, SPACA9, SPAG17, SPATA12, SPATA17, SPATA31G1, SPATA7, SPDYE5, SPECC1L, SPEG, SPHKAP, SPICE1, SPIN4, SPINT1, SPIRE1, SPMIP6, SPNS3, SPOPL, SPRED1, SPTA1, SPTBN1, SPTBN2, SPTBN4, SPTY2D1, SQOR, SRGAP2, SRGAP3, SRL, SRPRA, SSPN, SSTR2, ST3GAL3, ST3GAL6, ST6GALNAC3, STAMBPL1, STAT1, STATH, STEAP1, STEAP1B, STK10, STK3, STK31, STK33, STK35, STK36, STON1, STOX2, STPG1, SULF1, SULT1A2, SULT1C4, SULT2B1, SUN2, SUSD1, SV2C, SVEP1, SVIP, SYBU, SYCP1, SYCP2, SYNE1, SYNPO, SYNPO2, SYP, SYT14, SYT16, SYTL3, TANGO2, TAS2R4, TASOR, TBCEL, TCL1A, TDRD5, TEP1, TEPSIN, TET2, TEX38, TFEC, THAP6, THTPA, TIGD1, TIGD7, TIMM23B, TINAGL1, TIPE1, TJAP1, TJP1, TK2, TLE1, TLR10, TLR6, TM4SF18, TMEFF2, TMEM130, TMEM144, TMEM164, TMEM175, TMEM196, TMEM213, TMEM214, TMEM239, TMEM25, TMEM268, TMEM37, TMEM67, TMPRSS9, TNFRSF14, TNFRSF9, TNFSF11, TNS2, TNXB, TOB2, TOGARAM1, TOPAZ1, TP53I11, TRAF3, TRAF5, TRAF7, TRAPPC13, TRDN, TRIM2, TRIM36, TRIM38, TRIM40, TRIM49B, TRIM55, TRIM56, TRIM62, TRIP4, TRIT1, TRMT1L, TRPC3, TRPM3, TSC22D1, TSC22D2, TSC22D3, TSEN34, TSHR, TSHZ3, TSLIG3C, TSPAN17, TTC21A, TTC23, TTC39B, TTC7B, TTLL5, TTLL9, TTYH2, TULP2, TXK, TXLNA, UBASH3B, UBR1, UBR2, UBR3, UBTD2, UNC13A, UNC45B, UNC5C, UNC5D, UNC80, UPK1A, UPP1, USF3, USH2A, USP32, USP40, USP44, USP49, USP54, UST, UTRN, VAV1, VGLL4, VIL1, VPS13D, VPS39, VSTM4, VWF, WARS2, WASF3, WASL, WDR53, WDR76, WDR93, WNT3, WNT5A, WNT7A, WNT7B, WWP2, XAF1, XKR4, XPO5, XXYLT1, YAP1, YOD1, YTHDC2, ZBTB10, ZBTB21, ZBTB24, ZBTB3, ZBTB8B, ZC2HC1C, ZC3H12C, ZC3H7B, ZDHHC11B, ZDHHC21, ZFP57, ZGLP1, ZKSCAN2, ZKSCAN8, ZMIZ2, ZNF12, ZNF148, ZNF185, ZNF197, ZNF200, ZNF202, ZNF208, ZNF212, ZNF225, ZNF25, ZNF263, ZNF276, ZNF311, ZNF320, ZNF329, ZNF333, ZNF334, ZNF341, ZNF350, ZNF395, ZNF416, ZNF426, ZNF44, ZNF483, ZNF496, ZNF507, ZNF525, ZNF528, ZNF536, ZNF543, ZNF550, ZNF552, ZNF555, ZNF558, ZNF565, ZNF569, ZNF574, ZNF587B, ZNF592, ZNF614, ZNF621, ZNF627, ZNF652, ZNF667, ZNF678, ZNF680, ZNF681, ZNF718, ZNF764, ZNF777, ZNF780A, ZNF813, ZNF83, ZNRF1, ZNRF3, ZSCAN18, ZSCAN2, ZSCAN21, ZSCAN30, ZZEF1
Column: CAS-115-452-s009.xlsx-miR-19b-Symbol

Paper: PMC10859618 (part 2 of 4)
